Gene lists read by software from the paper's tables and supplementary files (Rummagene). Names were converted to human gene symbols, whatever the organism studied; row order is not kept.

Genes (2453): NKAPL, RAC2, SMTNL2, CD34, PIRT, MIDEAS, GJA4, HDAC9, TEX14, CTSZ, SYTL2, TIGIT, IRF7, POMC, RFX1, FBLN2, RBFOX1, SCARA5, TNS3, CMYA5, PACSIN1, ARHGAP15, LIME1, BHLHE22, NT5C2, KPTN, LELP1, EPN2, SIGIRR, TPBG, NAV1, FURIN, TBX1, ITGB2, HAMP, PLAAT5, SACK1C, SIAH3, XPO7, MBNL1, TASP1, UCP2, MCTP2, TRIM24, FNDC4, NEUROD1, IL1RN, NAP1L4, ZNF644, PARP4, B3GALT4, MCRIP1, MRTFB, WNK1, CLEC2B, TSPYL6, C10orf90, ZHX1, FERMT3, KCNA6, RPS15, TNF, ADCY4, EN1, ESD, TRAF1, POLR1C, MAP2K1, FRZB, MFHAS1, RABGAP1L, MYCT1, SELPLG, SRGN, HPS4, PDCD1LG2, SPN, RHBDF2, FKBP5, AMZ1, TRH, CST9, RABIF, RNF183, ZBTB7B, ALX3, CFAP92, CIMIP2C, MLH3, NEBL, FOXF2, TAL1, NEFH, CDK3, CD200R1, ACTL7B, LTC4S, RPH3AL, SPATS2, P2RY14, PLEKHA5, SERPINB6, FGF6, WFDC3, GZMA, MBTD1, EMP3, ERLIN2, ALX1, BLCAP, CEP350, VWF, ZFHX4, CFAP61, PRF1, TAGLN2, GRB7, TMIGD1, LCP2, HOXA9, NUTF2, SLC15A2, FARP2, GPRC5A, ZNF516, SLC10A5, GDPD4, IL17REL, SSRP1, RHEB, WDFY4, SETDB2, SLC14A1, SH3GLB1, HERPUD1, BATF, THEMIS, LAD1, CREM, TBXAS1, PIGB, DIS3L, BCL2L15, SLC35E3, TAB2, CHI3L2, MPEG1, RBM19, TXK, B2M, PAX3, GLDN, GIMAP7, ZP3, ACLY, EIF2AK2, PIK3C2B, MAFB, IFI30, FNDC1, CCR4, CMTM2, NRIP3, H1-1, LY6E, BUD31, CCL22, CYRIB, GJB6, NT5E, HNRNPL, SOWAHA, PCDHGB1, EVX2, BFAR, GASK1B, ZSCAN30, RASSF2, CENPM, FBXO27, RGMA, ATG7, ZBTB46, HHIPL1, RSPH9, PRKAR1B, TNFRSF25, CCL5, YPEL1, KLHL29, TLR1, IZUMO2, RSPH6A, TRIM69, TUBGCP2, BCL10, GPR135, RASGEF1C, ADARB1, KRTAP3-1, TAOK3, PRRC2C, IER5, NPHS2, CARD11, SLC25A22, FBRSL1, SYNE1, ASAP1, HK3, PDGFRA, LRRN2, IFIT2, DLEC1, GRB10, RAB17, SEMA4G, FOXN3, ADGRF5, ANKRD22, SPOCK2, TNFSF14, FIGNL2, DMKN, SLC6A6, TRIL, C3AR1, TRIM38, SPSB4, POP5, MEF2D, NTN1, TIAM2, LHX1, PDE9A, ARHGAP9, NCOA2, ZNF233, PKIB, ORMDL3, CPNE1, AGPAT3, KIF13A, GPR37L1, STAT5A, TRABD, RGS19, ASIC2, SEMA6C, FBXO34, VAX2, ANO9, KANK2, LYPD3, MCM3, VNN2, SNX2, TCEA1, JMJD8, SLC25A34, FOXK1, CCSER2, FNBP1L, PPP1R26, FDX1, RNF216, NME5, OR6P1, LEPR, UGT3A1, SLC26A4, TNN, NCBP3, NPAS3, TRA2B, SPOPL, SPSB1, TRIM2, OR10H1, PRICKLE2, AKAP13, CD37, KRTAP19-2, FOXA2, ZBTB44, CSNK1A1L, ARHGEF10, PTPRT, AKAP10, MEI1, ACAN, HLA-DPA1, SYCN, GPR160, UAP1L1, PPP1R10, KCNMA1, RAP1GAP2, GALNT3, DNAH1, PAK6, PAX6, S100P, AFF3, RFTN1, PIK3CD, ANKRD26, RGS10, BTLA, VAMP5, AARS1, CD82, NTF3, PRKD2, ACVR1, MRI1, DMC1, CXCR1, RSAD2, KIF3B, GJA3, CAPN14, C19orf38, ZCCHC8, TRIM31, PIGV, S100Z, TRPV1, AIG1, SCNN1A, TEAD1, LTBP4, SLC4A4, IL22, ALPK3, C22orf42, GPRC5C, RPS3A, CTSS, ZAR1L, PYM1, TMEM171, ERN2, REM2, TRPV4, IL20RA, KCNE3, OVOL1, NCR2, CHML, PATL2, DCLK3, NEDD9, C10orf105, DNAJA2, TRPM2, CHST3, TBC1D9B, S100A4, CD80, GRM3, HBP1, DAZAP2, HOXA2, PKNOX2, HYI, MCAT, KAT7, PAIP2, CYBA, PSTPIP1, DCDC2B, ABAT, DNAH10, JCAD, CHRNA6, SLC6A5, ELF1, ASB2, DPPA3, SNRPF, KCNJ4, SCOC, MMP12, DENND1B, GFI1B, DRD4, SH3BGRL3, RAD21, VPS18, TEX55, GSDMD, NLRC5, TANGO2, DPYSL4, APBB1IP, C12orf71, PHOX2A, SMARCA4, TNFRSF4, LRRC43, ERICH3, C1QTNF1, CSK, ELMO1, ELFN2, NTNG1, LHX8, DDAH1, PRG4, SLC45A4, H2AC1, ACVRL1, CCDC134, OGFOD3, AKAP8L, CXCL10, GDF5, FAIM2, TTLL10, P2RY12, KIAA0040, STON2, XKR8, TRPC4AP, PKN1, NMT2, PARP11, GMEB1, ZBTB1, PYCARD, CD55, IL1A, NIBAN1, MAP3K8, CLDN6, DIP2A, NRCAM, SGIP1, SPNS3, PAQR8, COL24A1, ZNF107, PDRG1, PARP1, MC1R, ADAMTS12, PTPRC, SLC43A3, WNT10B, BNC1, GJD3, EPHX3, DNAH9, DAAM2, LTBR, CLCC1, ALAS1, IL17RE, CUTA, ADCY10, PTPRS, GPX5, TMEM140, SMARCD2, FOXG1, AHNAK, C6orf132, ARL16, S100B, APBA3, MEIS3, HSF5, SH3TC1, SPG7, RNF125, RAB32, GP5, KLHDC7B, NUP58, PRR5L, SBNO2, VCPKMT, LRRC25, CYB5R2, RAG1, MAPK13, PMPCB, AFAP1L1, HLA-DMB, SCNN1B, TLK1, CD247, ELF5, ZFAT, ERN1, PHGDH, ADSS1, PLAAT2, PIF1, EVI2A, MITF, PADI2, COX17, DIDO1, DHX58, KDM4B, FOXP4, RBP4, ZBTB43, PDE4C, CCNT1, RASGRF2, ANKRD45, PCED1B, OR4C16, WFDC6, SGMS1, CASP7, CEBPE, H1-6, HEPACAM2, SASH1, MMRN1, GRIN2B, PITX2, TMCO6, NAA60, ITGB7, MARS2, VPS37C, NIBAN3, TMEM8B, NT5C3A, CCDC81, PRR23C, KRT75, CD177, ETV7, RUNX3, LTB, MPIG6B, GPRC5B, TMPRSS13, ANXA6, SPO11, FAM43A, HIVEP3, TEAD3, GAMT, PXT1, COL1A1, PPARG, MADCAM1, SOCS3, RASSF8, PHTF2, FGF1, KCNJ6, AP1S1, MATR3, PPP1R18, POLR1F, MEIOB, ACP5, ATP8B2, IL23R, CORO2A, IRF8, PPP2R2A, TGM6, AQP5, ARHGEF18, TBR1, TP53INP1, RERE, SLC20A2, PCYT1A, RCVRN, TRIM17, YWHAG, HPCA, PPP1R3B, NFASC, TNFSF13B, UBXN11, SIPA1, NNT, RPL23, ITGAV, CLEC14A, C1QTNF5, ARL4C, FZR1, ZNF217, MGAT5, WFIKKN2, NPBWR1, MECOM, E2F5, KHSRP, ANKRD30B, HECW2, MYOZ1, LAYN, KCNQ4, SLC16A12, TOX2, IL12RB1, BHLHA15, NIPSNAP2, CSNK1E, DPP4, MCM3AP, ITGB1BP1, TMEM79, IRF1, IFRD1, LETM2, STAMBPL1, CSNK1G2, AHSG, LSP1, RASSF1, DUSP14, CRYBB3, BLK, LILRB2, TNIP1, CSRP1, PGCKA1, UBASH3A, ENO1, DES, C7orf33, PPP2CB, HPCAL1, TMEM74B, RBM46, MMP21, CASQ2, NINJ2, TMEM216, DNMBP, HNF1B, HHLA2, HOXD10, SCPEP1, TAGAP, PRR16, ZNF318, TNNC1, MCEMP1, ASIC3, KRT20, KREMEN2, KSR1, CSNK1G3, ZAP70, HLA-DMA, SMG5, GYG1, IFNG, SMCO1, TENT4A, NUGGC, PIK3CG, TPD52L1, APOBEC3D, NRROS, PPP1R1B, SH2B2, ANKRD34B, MAML1, HOXD9, EXPH5, FNDC3B, HLA-C, BIN2, ZC3H12A, IL18BP, GP6, KRT8, RGS17, NEIL3, ACACA, NOSIP, CD74, KLHL2, PPP6R1, MYO6, NAT1, BCL2L10, PRSS55, ENTPD5, ATF7, PSMB11, VWC2, ACAA1, ESRP2, DCTN2, MS4A4A, ZNF662, PACSIN3, AP1B1, CMSS1, HNRNPF, CD226, NPAS2, CFAP100, SPINT2, MED9, ITPRIPL2, RNASE12, SPEG, ABCC1, RXFP3, SLFN12L, EPHA1, HELZ2, DGKA, SMOX, JAML, HPN, CST7, LINGO3, GPR25, ZNF513, MYO15A, SH3BP2, ZBED2, C22orf39, IL1B, MC2R, AKAP19, PTPN4, FOXP1, TENM4, KLHL6, LRRC26, SIGLEC9, ARHGAP30, FAAP100, THAP4, CMKLR2, KRTAP24-1, NFAT5, CTSE, NFE2L3, PCDHB11, MYCBPAP, GZMM, WNT16, F2R, SCT, SWAP70, ADRB1, POU2AF3, ILF3, CDC5L, MMP23B, CEP15, ADORA2A, GPR85, RASGEF1A, PLPBP, HSF4, ALPP, GKN2, TMEFF1, RGS13, SIGLEC12, ECHDC3, FFAR1, ETFBKMT, FGD4, LBR, MARK2, GPX3, OR14A16, ESYT3, UNK, VWA2, TIPARP, VEGFC, NRGN, PTPRCAP, OR10G2, GPR18, TRIP10, KLHL3, UCN3, PPARA, SFRP2, GPRIN3, ST6GAL1, MYL2, CSRNP1, CYTH4, CDK6, PIK3R6, CTNNBIP1, HOXA11, TET2, NEB, SRSF10, ZNF154, HES5, CBX5, SNED1, ITPKB, PTPRF, RPS15A, CXCL12, C1orf162, SPATA22, TOB1, ST6GALNAC1, SPTBN4, ZNF232, CLEC4E, MEAK7, HAVCR2, PBOV1, HOXD3, CIART, GSS, GSTM5, ASB15, DDX17, GPT, ABI3, SLC25A41, HLA-DOA, S100A11, GBP4, PLEKHM3, GULP1, LMO7, FES, CCL26, PGLYRP1, MCM6, NEIL2, NCOR2, SLFN11, LUZP1, SLC30A8, LRRFIP1, OSM, VWA1, NT5C1A, KMO, MGAT4A, ARHGEF3, ZNF787, CCL24, BTG3, CACTIN, PLD3, CHRNA1, RCAN3, GDNF, OVCH2, FCER1G, NEDD1, RPA3, WFDC1, SHROOM1, EP400, ABCC9, H3C3, KCNJ15, HORMAD2, PPM1K, PLPP2, SLC39A11, ANKRD44, RPAP3, HJV, IL23A, ZNF860, CD9, WRAP73, SWSAP1, RBM38, GPR65, SOX5, DAPP1, CLEC4A, CCL23, WDR47, CNOT8, IGLL1, ADCY3, CHRM5, GALK1, SHISA3, HPGD, SPATC1, IFT38, AMBP, MESP2, AMIGO3, ZBTB20, FILIP1, TNFAIP6, KRT13, KRT71, FREM2, NES, GTF2E2, SHH, C1QTNF12, PPP1R27, CCR8, DLG2, FAM78A, KRT10, RAB6B, CIMIP4, LCT, RSRC2, CFTR, HMGCLL1, RNF207, CCR7, SCARF2, CCER1, MYOM2, OR6F1, CCL1, GPR68, MKRN2, EMX2, ZBTB12, NUDT19, NUMA1, RPS6KA1, ICOS, CCR2, MTARC1, STAT5B, SLC13A5, COL21A1, KDR, SLAMF7, ZBTB18, TACSTD2, HOATZ, ZNF697, HOXA6, PCDHB3, IKZF1, KLHL31, CARD19, ARIH2, PLD6, RINL, FZD9, SGK2, PLEK2, DZIP1, KCNN3, PLPP3, ADGRE3, PPP1R35, PPP2R2C, UBLCP1, DUOX1, DHRS7C, GOLM2, PDE11A, NPR3, CYP19A1, ANKUB1, SRRM1, IL25, SEMA4A, NCKAP1L, IGF2BP3, RBM43, CCDC102A, AGPAT2, MYL12A, APOL3, H3-5, SPINK7, BSCL2, ABO, ADAM15, ADAM28, DDAH2, CD96, FOXD3, KCNN4, WIPF1, PDCD1, SELENBP1, TTC29, SYPL1, ADAM8, MAS1L, SLC36A2, CD48, APOL1, DMBT1, SH3BP1, HS3ST1, KHDC1L, SLC8A3, FCRLB, KCNK17, PPP1R1C, ARHGDIA, LDHAL6B, DPEP2, CLIP4, DAOA, DCSTAMP, NFIL3, CD93, CACNA1S, NAPG, PTCRA, TRAF3IP3, SPAG5, BCL2L14, BARHL2, DNAJC5G, INO80, GRM1, CD3E, TRIM55, DLK1, VNN1, PITPNM2, GNLY, INA, HLF, ADAM33, CNR2, TRIM40, VSIG2, PARP12, CYS1, FXYD2, ANKRD37, CD2, CNTF, USP21, MDC1, NRBF2, NAV2, MAP4K1, MYBPH, CD160, ACSBG1, LRRK1, TPPP3, GABPB1, ROBO1, CDH17, LPP, PRR15, MYLK4, RIMKLB, CTXN2, IL17C, ANO2, SPRR1B, C12orf75, SSUH2, AURKC, FHL2, ERBB2, CILK1, GAL3ST4, RIOK3, UGT1A6, TMEM39A, ARSB, FYCO1, FZD7, MX1, ELFN1, ANKRD11, SPTLC3, ANK1, CDC42, MAP1LC3B2, SCN7A, CHRNB1, SLC33A2, PSMA4, NAPEPLD, ASCL2, MARCO, RPF2, CLEC10A, ZNF414, PPM1M, ZBTB2, NUP210, CYTIP, ZC2HC1A, ANKLE1, MGST1, ITPRIPL1, PTHLH, NIPAL3, RAI1, ECE1, IFI16, ZSCAN18, KLHDC8A, CCDC83, LPAR3, PLEKHG7, LYL1, FARP1, MST1R, IQCN, IL21R, CD5, MN1, RANBP17, RAB27A, PRR4, FHIP2A, VSIR, CUL1, PMEPA1, B3GNT3, DYSF, VSTM1, CBFA2T3, MAT1A, SLC23A2, PDE7B, AKAP12, MGAT1, NFYC, IL18RAP, RNH1, VAMP3, PM20D1, ATP6V0D2, OR52M1, PRAM1, LRRC52, C1GALT1, OR5B12, BRD3, IRF5, SCML4, CD36, CYRIA, IPO5, LXN, CHRNB4, CDO1, EPS8L2, MAEL, IRGC, SEMA4B, SLC25A2, PRIMA1, BCL2A1, MKLN1, CD53, SH2D3C, ZNF611, REC8, PDLIM2, OCA2, PLXNB2, CASP8, CCNP, LPAR1, CYP11A1, YY1AP1, TMEM156, ICE2, THRB, KIAA0513, UNKL, GCM1, HYAL4, AMER2, CYP1A1, ADD2, PRAC1, ADAP2, TTC39B, CST6, COL11A2, CENPF, LCP1, GPR31, ATP6V0D1, KCNH5, TLNRD1, TNIP3, CYSTM1, CLDN18, PTPN14, GSDME, UBA3, FAM13B, PUM3, HCK, COL20A1, FERD3L, NACC2, LIMD2, POU4F1, PARP10, LCN6, ATP6V0A1, SCN4B, LCE6A, EID3, SYNJ1, GRAMD4, BTBD3, TFAP2A, SLC25A40, OGDH, CALD1, PIEZO2, STARD13, AGBL2, RBM47, PATE3, ISLR2, OR2Y1, PTP4A2, ZPBP2, TVP23A, G3BP1, S100A6, ITPRIP, CTBP2, ABHD3, TSTD1, NCF4, HSBP1L1, B3GLCT, NFKBIE, TANK, TNFSF13, PALD1, MARCKSL1, RASGRP4, TSNARE1, GTSF1, AP3M2, EEF1D, ATP8B1, PITPNM1, GRM2, HOPX, BMERB1, SDE2, ITSN2, PNMA1, NACAD, TRIM26, RNF19A, ZBTB39, MPHOSPH9, MSC, RFX8, FRMD4B, TNP1, DDX60L, AGAP1, NDUFAF1, BTBD16, MAPK10, MRPL14, SLC38A11, OTX1, ZFHX3, ASPRV1, NADK2, ACTR3C, PTK2, IL5, ACSM6, GBX2, RD3, SPECC1, ROBO2, LGI1, RFESD, CYP2J2, GRAP2, STING1, TMIE, PAX9, ZBP1, LEP, MYT1L, UPK1A, RBFOX3, ALLC, TP73, PPAN, SLC16A3, TM7SF3, LTB4R, SH2D1B, HMGCS2, ABHD15, HTRA1, TANC1, OR10J1, CCDC88B, PCDH17, NARF, OR2G2, GIT1, ALOX12, PLD4, GJC3, HNRNPC, PCDHGA2, BORCS5, STK38L, TENM2, GLIPR1L2, CCDC92, SUPT3H, FGF8, NR2C2, CCND3, ETV2, RND3, S100A10, CDH26, SPTBN5, LTB4R2, PLXNA2, THBS2, PDE6B, MAPKAPK2, C15orf40, IFT56, GSE1, KRT7, KCNH8, SEC31B, TSPAN4, ELOVL5, C9orf78, QTMAN, SNX20, C5orf24, S100A12, JAM2, TRIM56, BCAS4, SRC, EIF4E, CYB561, CD300LG, MACC1, SLC25A3, BCKDK, ZNF469, PCDHGA1, ALOX15B, GALR1, CDYL, DTX1, PADI4, ARF1, ITIH1, KBTBD11, RAD52, MX2, IRAK3, TIGD2, CD86, PEX10, CALHM2, STAP1, OBP2A, CTNND1, DENND1C, HBD, PTPN7, LHFPL2, BLOC1S2, CATSPERB, FGR, PSMD12, C19orf33, GAL3ST3, GPR62, CX3CL1, GPSM3, GAPT, CD40, ARHGAP25, CACNG1, TMPRSS11A, ANKRD13D, DLX5, LEAP2, B4GALT3, THEM5, CASS4, SLC5A5, FIGNL1, RBP7, CD248, H4C13, SERPINA10, CDKN1C, PSKH2, GUCY2D, PROP1, JPH4, SAMD10, RAB5IF, TNFRSF10D, ATF7IP, KMT2E, KRT1, FAM110B, F2, MFNG, PYY, CSRP2, MYO1C, SH2D4A, LRRC15, FSD1, DCAF16, DSTYK, GSX2, RUSC1, TBATA, FAM124B, UNC45A, CRACR2B, ATP6V1H, FCRL3, DUSP2, EBPL, UPP2, CTRB1, ACSL1, SNAP25, LAIR2, DOK2, TRPT1, SLC11A2, PPFIA4, CRYAB, UQCC2, KIF2B, IGFLR1, YBEY, TMEM150B, SOX8, PHLDB2, FOXI1, ZBTB32, GPR132, PPP1R14C, CFAP46, CHST12, TMIGD2, WNT1, THEM6, ABCG1, DNM3, FHIP1A, EVA1A, ITGA2B, CHRM3, LITAF, CCDC152, NDFIP1, RALGAPB, GAREM2, PLA2G2A, CDC42EP3, RAPGEF5, DDX4, HCLS1, CPEB1, LYPD1, LPIN1, ACRV1, MS4A13, NEK7, RAB36, ZSCAN26, GSG1, RUNX1, LBP, EHBP1, EPHX1, MR1, C16orf54, LAPTM5, CNST, ADCY1, RFLNA, GPR55, CD44, IRX3, MOB3A, CRACR2A, GALNT1, IZUMO1, HCAR1, GCSAML, CRISPLD2, CPT1A, EGFLAM, KLHL25, WDR81, TXNDC11, CHRNB3, PHACTR2, SPRR1A, CCDC33, SLAMF1, VIM, AIP, TBX4, SLA, GPR171, SECISBP2L, NEDD4L, DENND2D, SGF29, TRPS1, GLRX, SLC17A3, SP7, DBF4, RNF180, NRXN1, GP1BB, CHUK, SP140L, SEMA6A, PRAME, FRAT1, ZC3H12D, CORO1A, JAK3, DERL1, ITGA4, AFAP1, SLC12A6, LAT, PLCZ1, SCGB3A1, ATM, CTNNB1, TSPO, SUN2, OR10X1, RASL10A, RNF39, MPP2, HP1BP3, SORBS1, ZNF664, C3orf62, CLDN9, PLAC8, ATF6B, ACAP1, BTN3A2, GNB4, KIFC1, KCNS3, TBC1D23, MYO1F, KRT23, ADAMTS7, MKS1, GDPD5, PTP4A3, CPNE6, HS3ST4, SLC38A1, KCNJ5, IDO1, ZNRF4, KCNF1, SLC25A31, RNASE4, INPP5D, ACBD4, ARHGAP10, RCN3, TIMP2, C8orf74, DYNLT5, ZHX2, GRHL3, CPT1C, TBX15, CD274, BCAN, ZNF365, CD81, ZNF628, TINAGL1, EXD3, TERB1, IL10, TRIM15, PAX7, NGLY1, HOXA10, SPOP, BCL9, NRF1, DICER1, ADGRG7, ASCC2, CLNK, IL2RB, FUT4, LOXL4, TRAF2, TNS1, UNC13D, ETS2, UNC13C, HIC1, ESPNL, SLC22A16, NOSTRIN, MTCL1, DNASE1L3, PARVG, TRIM4, SLAMF8, CD6, EMP1, RLIG1, TTC22, CTRB2, EMP2, WSB1, CTXN3, CPTP, SKAP1, CD84, NKX2-5, IL12RB2, BTF3, PALM3, SNN, ZNF70, OSBPL6, ZNF782, CLK1, ADAR, CYB5R3, EFCAB8, CTLA4, CNDP2, COL14A1, FAM180A, RAX, IRAG2, MEP1A, SOD3, EVL, EPOP, NLRP1, SEC14L4, CCNY, DYNAP, CNTNAP1, DHRS12, DYRK3, BST2, DAW1, PNPLA1, DORIP1, LAIR1, TBC1D15, RNF212, ALPK1, ZNF572, IGFL2, ZIC1, TTC13, SLC49A3, BCL6, CD300LD, GRK7, SLC15A3, NDN, PPP1R3E, ZNF454, IPCEF1, IQCF5, VPREB1, ZNF136, NLRC3, CD300A, ITGB6, RNASE2, ARHGEF4, GRHL2, RARA, PROM2, PCGF2, PLPPR3, DUSP10, PCGF6, SPG21, FAM162A, PHETA2, KRTAP2-4, IHO1, CYP1B1, BPI, C3orf38, DSP, UQCRHL, GPNMB, RAE1, AOAH, PRICKLE1, CCL25, WDR83, GAA, SUSD6, RTN2, FAM177B, ZNF710, CABYR, KCTD12, SREK1, SNUPN, POU2F2, ASPHD1, XCR1, GATAD2A, FUT6, ANPEP, CCR6, BCL6B, RNF44, CD101, FLRT2, TIE1, KL, SIRPA, TIPE2, CCDC54, SLITRK1, PRAC2, SYT11, RAD21L1, EHD4, SORL1, TIFAB, CDX1, KBTBD2, FCRL1, SLC38A2, AMBRA1, S1PR4, HNF4A, KIF2A, TRIM13, TEX35, CRACDL, BCLAF1, SNAPC5, SARDH, PLCB2, CRYAA, PTPN6, FAM168A, RASGRF1, ZSCAN1, CEACAM1, LAMC2, RAB7A, TIPE1, APOBEC3A, PLAAT4, LRRC61, SPRR2D, TRAF5, TMEM125, AXDND1, PRDM13, HEPN1, ACSL5, CXXC5, VAX1, KSR2, PRKCZ, ARHGEF10L, KRT2, BTBD1, GBGT1, SUSD1, PARP15, ICAM4, PAG1, GKN1, LY96, LNX1, BANP, OTUB1, MAP1B, ATP2B4, ZNF541, SIX3, MEGF10, C1orf35, GMFG, RAMAC, FAM107B, DNA2, GAD2, ZNF273, JAK1, OTOP3, TNFSF8, PNMA8B, NPPC, ZDHHC1, CPNE5, SFRP1, PTK6, KIAA1217, PIWIL1, NLRP3, NOTCH4, SPRR4, PDPN, CXCR6, PHF19, GIMAP8, DNAJB2, HOXD13, PRDM2, MLC1, PLA2G4E, GBP3, PKM, CLEC2D, SULT1A1, C3orf52, KRTAP13-4, THUMPD2, TMOD4, S1PR5, GNG7, HMGCS1, PRRT1, ICAM3, CPA3, UMODL1, ZMIZ1, RGS1, CD3G, CD22, KIAA1191, MAD1L1, CNTN2, DCPS, SEMA4D, PYROXD1, PTPRA, CASR, CMC2, TMEM229B, ALPL, ST18, RASIP1, SEMA6D, BAG6, TPST2, CLUL1, CYP7B1, ASAH1, PEAR1, OR14J1, SYTL3, TFEC, PSMB8, RPL27A, TGFBR3, FBXL22, ADD3, IL1R2, STEAP4, ATXN1, CLDN22, ST3GAL1, C1orf159, JOSD1, ITGAM, ANAPC5, PTPN22, VSNL1, MIER1, STMN1, NEURL3, LRG1, FKBP9, SH3BP4, NCK2, DSG1, BEST3, ADGRL4, FYB1, CHRNA9, DNAJC5B, ELK3, PROM1, ZFP2, ZNF592, SMPD3, HAS3, CD109, IFI35, SIPA1L2, H4C1, C19orf44, ACTA1, SP140, CLDN14, FAM163A, FAM217A, EFS, GNG4, SRSF12, UBE2L3, RIOX2, PYROXD2, MT1A, TC2N, FZD2, EMILIN3, PLD1, ITK, CDK2, NUAK2, SLFN12, U2AF1, REP15, CDH11, SLC5A4, EPHA3, INPP4A, KLF14, LEFTY2, CHL1, PLA2G4D, PAX1, TCF19, CHD9, IRF9, HOXD12, LAT2, MRPL38, HOXA7, CALML3, APOBR, RASSF6, DIABLO, CCDC184, HLX, DDIT4L, PRR18, KCNS1, CAB39, MYLK, B4GALT4, CCDC68, HLA-DRA, SEBOX, A4GALT, MT1G, RBM22, IL5RA, SNX11, MPPED1, ARPC1B, ESR1, CRYGD, SPRED2, GINS1, FRMD6, ARL10, FCMR, SDHAF1, LDLRAD4, PPP1CA, CST8, TSPAN18, KCNK9, SLC22A2, ENTPD3, NKX2-3, ZNF556, MAP2, CD27, RHOH, MRPL1, MSMB, RNF220, APBB1, MAML2, ANXA11, ZNF354B, RFFL, AP3B2, CDK5, SLC45A1, KLHL23, CD79A, GPRC5D, HYLS1, ASCL4, LYN, GNA15, TSPOAP1, PFKM, CENPV, SHMT2, NCR3, TTC39C, EVC2, POU2AF1, LCK, C3, RAB19, CHST4, HEATR4, NR4A3, TNR, FOXN2, ADPRM, SYT16, LTA, C15orf61, PIK3IP1, AKR1D1, CSF2RB, CDH23, MYF5, HOXA3, ZNF668, PTPRE, HECW1, GIPR, PPP1R3G, CDIP1, DCTPP1, CD79B, PABPC3, SLC19A1, PFDN6, SLC44A3, TAP2, SDCBP2, C20orf141, CXCR2, ITGAL, CCR5, NLRP12, ESRRG, ZNF20, CD8A, SFI1, HDGFL1, TMC8, PLEKHF1, LCOR, ABCA5, ZBTB25, FGFR1OP2, MYO1G, TTF1, MKKS, COX4I2, OLIG2, HIGD1A, ST3GAL6, PHC3, BMAL2, PLXNA4, SLC8A1, CHRM4, PRKACA, IZUMO4, DARS1, E2F6, GPR20, MEGF11, GLIS1, APH1A, C4BPB, STX16, HIVEP2, ESM1, ASPG, CGAS, SIRPB2, DMRT2, WDR25, HACE1, USP4, HLCS, FUT3, CHAD, IL24, MAFK, LRRC14B, SLC17A5, TTBK1, SPATS1, SVIL, GJC2, HSPA1A, TREX1, TMEM25, ABHD2, HAAO, FRMD8, GABRA5, H2BC3, RGS14, ZBTB38, GPX2, BLVRA, NANOS2, FGFBP2, SCUBE2, MTERF3, ANO4, TACC2, CCDC116, MICAL3, IFFO1, SP9, COLEC11, COX19, KLHL30, RTN3, BTN3A3, OAS3, CELSR2, RIMS3, PRKAG2, CD69, TECPR1, RAP1GAP, DDR2, ANKS1B, SGK3, MTUS1, NR3C1, HLA-DPB1, DSEL, DEGS1, SEMA3C, CRHR2, LAX1, MOGAT2, UBE2I, ZNF366, ZNF124, PDE1A, OSR1, ARHGAP35, TMEM71, CMBL, C1RL, CIPC, ETS1, LYVE1, DENND2B, CARD8, GOLT1A, GHDC, UPF2, PA2G4, GPR84, TMEM190, CHI3L1, PLEKHA6, DUSP1, CD47, TMEM176B, DOCK1, CCDC42, AP1G1, FGFBP1, TEX44, RGS3, PPP1R11, SOX13, DQX1, BHLHA9, RHOG, IL17RA, AK8, TINAG, KIF25, SHCBP1L, ITGAE, NAPSA, TMEM45A, THY1, UBE2D2, CUX2, DDX6, TYK2, INSYN1, GJB2, LAG3, HELZ, NKX2-6, CCRL2, NMNAT1, RCSD1, COL6A3, SLC10A6, BNIPL, KCTD1, POC5, OR2W3, F2RL3, IL4I1, TNFRSF9, NCALD, GAPDHS, UBOX5, TSPYL5, PRR22, TACC1, SP100, TEX26, EHF, TSPAN14, TRPM1, SLA2, CDC42EP5, CFLAR, ILDR1, ANKRD7, AKR7L, ABCA2, KLHL32, PRDM15, CYFIP2, NCF2, DNAJC5, TESPA1, C5AR2, PKP1, MEOX2, FCGR2A, HEATR5A, TP63, SLC7A2, CDC42SE1, TAFA2, TMEM144, CBFB, C2CD4B, SECTM1, KCNAB2, DNASE1L2, ZNF296, EDAR, GET4, MYO15B, ALOX5AP, KIAA0753, FASLG, MYADM, CLIP2, TCF7, CLDN16, FKBP2, C1orf94, SGTA, TMEM184A, HMHB1, ALKBH2, NOD2, ERG, KIF1B, FAR2, HIF3A, KLF3, LMBR1L, ARL6IP5, TFAP2B, TBX5, SPATS2L, SLAMF6, SMAD5, LGALS4, IGFBP5, ROBO4, STAG3, ECRG4, GPER1, NCCRP1, ZNF445, A2M, LGALS3, LRRC8D, FFAR2, MRGPRX2, TRERF1, SEMA6B, PPP1R16B, GCNT2, VAT1, KRT6A, ABHD14B, AGTR1, PSMG3, TMPRSS9, FGD5, SLC37A2, ARHGEF1, CAVIN2, TDRD6, CHD7, HDAC4, SLC2A2, PPP2R2D, AIM2, KALRN, PTK2B, CARNS1, TMEM86B, BMP4, DMRTA2, PIK3R5, OR4K5, TOR4A, LGALS8, TMEM132C, AJAP1, QRICH2, DUSP19, OAS2, NMI, MEOX1, SUN1, GCSAM, CYBC1, IL2RA, DMTN, TSPAN9, WDR88, BICDL2, HMX2, ICAM2, CCDC85A, CNTNAP5, INSYN2B, KIF5B, HNRNPA1L2, STX6, XPNPEP1, DPEP1, TPST1, CLGN, RIPOR2, WNT5B, B3GALT6, TBL1XR1, UTS2R, BDH2, PON3, CD28, ANK2, CIITA, DMRT3, RNF41, SMCO2, ARHGDIB, HMGB1, OXTR, CABCOCO1, STAT4, ANAPC16, RHOBTB2, TTLL4, CD300E, LMO2, OR4D11, APOL6, VPS37B, CAPN15, FCHO1, FYN, ADGRF1, HIPK1, KRR1, B3GAT2, MSX1, STAB1, SDR42E1, MAP3K14, MUC7, PLEKHG5, SLC7A13, GDF1, CNR1, REG4, LEMD3, ECE2, CASZ1, CCDC177, FCGRT, SAR1A, PIK3CA, KCTD6, GPN3, TUBB6, CTSW, USP24, SP6, CH25H, TCP11, CLDN17, AGR3, ATP8B4, PFN3, TBC1D10C, SATB2
Column: 12967_2021_2889_MOESM11_ESM.xlsx-Methylation-Unnamed_14
Caption: LGHO groups in all 33 cancers: mRNA-sequencing, mature miRNA, and DNA methylation (Additional file **11**)  Additional file 11: Data 3. Metabolism-associated molecular features across 33 cancer types. (HGLO vs. LGHO)

Genes (1396): PPP1R9A, A4GNT, FAT1, IFIT5, ADAMTS7, TLR1, MYO9B, GANAB, HAPLN1, GPATCH8, SENP6, SPTA1, THSD7A, SLC17A3, NUP210, ANKDD1A, LAMA5, KCNH7, IGSF10, ORC1, ZBTB44, ABCC9, GLI2, RIMS2, FLG2, SLC39A7, BTBD8, PTPRN, ADCY2, ARHGEF18, ZNF692, POGZ, PRRC2A, ADAM18, ZFP36L2, HSPA12A, YTHDF2, BAZ1A, EHMT1, TDRD3, KLHL25, PFAS, FERMT3, AMOT, ELN, ZNF691, NUP153, CDADC1, ADGRB3, MAPK14, PCMTD2, CASP14, SPAG1, C12orf60, USP13, OR52B4, FCGBP, ZNF479, PRX, EMSY, CAPN11, CD1E, AIRIM, RYR3, PCDHGB7, CD93, RNF213, DHRS7, ARID1A, F12, CFAP53, RFWD3, GXYLT1, PTOV1, MARK4, ST3GAL6, METAP1, PIGS, PRKCQ, TLR10, ZHX1-C8orf76, VWA2, ARHGAP11A, OVGP1, BCL6, L1CAM, DSP, PCNT, TDRD6, BOD1L1, CERS3, FASTKD3, PRAMEF19, KCP, ZFAND4, AHCTF1, HTATSF1, STARD9, GFM1, CHDH, SERPINI2, HLTF, MTREX, POT1, TNS1, PLD3, TECTA, ZNF71, CAMSAP1, LILRA2, DENND5A, SYNGAP1, CNTNAP2, BRAT1, TMEM130, NCAN, SMG8, PDE7B, RRP9, TMEM168, SACK1H, GLG1, COL9A2, PKN1, IL10, ABT1, CHML, DENND4B, ZBTB6, KBTBD12, HIVEP2, SYNPO2, SYTL2, FYB2, SLC22A11, AATF, MMP26, NCOA1, DAPK1, ZNF423, PPP2R1A, DNAH17, CLCN7, ADGB, BRD3, ST18, KDM6B, CETN3, SYT3, IQSEC2, SDK1, ANO9, RAD51AP2, SLC26A3, SI, RXFP1, HERPUD2, SLC16A6, PCDHA8, GSDME, TTC39A, PKHD1L1, ATRX, PCDHGB2, CUL1, KSR2, MYO7A, CDHR2, ACTN2, RELA, GDF3, PHKA1, SLX4, ACBD5, DNAI4, EFHC1, RAD51, DSEL, LRRIQ1, NAT10, OCLN, ZNF658, RASEF, KDM1B, PSMD1, F2R, KRT82, KDM1A, RFFL, PRAMEF4, CNTLN, OR1L8, SLC14A2, PCDHGB6, OR9G1, SLC13A3, RUSC1, CYP26B1, BRD1, OR1I1, CCR2, ZNF462, F8, UNC5B, OR5B17, NUTM2A, ARAP3, PDE4C, KRT2, POTEE, CTNNB1, SEL1L3, ALPK3, ENO4, WDR46, EGR4, TNFRSF11B, TCF4, OR5B12, PROM2, DHX40, IGF2BP3, SVEP1, CYP2C19, EFNB2, OR6M1, B3GAT1, METAP2, MST1R, TTLL7, HSPA2, TYW5, ITLN1, GARRE1, OR4D11, FOXO1, PLA2R1, TRMT2B, POLQ, LTBP2, ERV3-1, NEO1, TRANK1, USP6, GRK3, POFUT3, PC, OR11H1, UNC5D, EXTL2, ANKHD1-EIF4EBP3, TUBGCP2, HSPA1L, ZNF665, MYH7, GOLGA6L10, VPS13B, CDH1, PEX7, ITSN1, ZNF618, HTR1A, BAG3, CDH10, CDH6, PCDHAC1, ABCA10, CNOT12, EPAS1, ADGRA1, AVIL, SRRM4, SLC7A11, PPP1R16B, CLK3, TMEM131L, BPTF, ADAMTS5, SLC2A7, NDST4, RARA, OR10AG1, PIEZO2, HCK, TEX55, SCN8A, MAP1A, TRIM3, KRTAP10-4, PIK3C2A, EPHB3, FGFR2, FTO, PLXNA3, DGCR2, PODXL, METTL3, PAK2, CLIC5, FGFR3, BICRAL, KRT76, COL22A1, EPHB1, HECW1, KRT6B, ANKZF1, ATAD5, AHNAK2, TENM2, OPCML, CDH23, OR8K5, IGSF21, LPA, CHRNB2, ANKUB1, DOCK9, ARHGAP21, WDCP, SLIT2, TBC1D9, DICER1, IL2RB, SESTD1, SLC12A2, CHERP, GREB1, TRMT13, TRIM27, SOX6, ERBB3, SEMA3A, KCNH5, GCNT7, INTS6L, ZNF605, MFRP, TENM3, PRPF40B, ELL2, PTPRU, ME3, AVPR1B, ENAM, PAN3, SCN4A, KRT26, ILKAP, SLC12A3, ROBO3, SLC43A2, EPS8, OR1E2, ADAMTS20, SYNE1, SNTN, ADGRB1, MYO1A, ELOVL3, SH3BP2, FAAH, CPN2, NBN, SERINC3, HYDIN, DNMT1, ACOT12, DYTN, NR1H4, FSTL4, ZMYM2, CYP4F22, ENPP2, RNPC3, ARMC6, MYCBP2, TMEM132B, ACSL3, ATP10A, ACSS3, TUB, GABRE, SPOCK3, RUNX1T1, PODN, CDCP1, L3MBTL2, BAHCC1, RCC2, WDR3, OR51G1, ZFP42, CLSTN2, SEC24C, STK11, PCDHGA6, ELOA2, CSMD3, COQ10B, PCDHA7, INSRR, GCNT3, NLRP4, TNRC6C, BRCA2, SCAPER, LZTR1, SLFN14, NOVA1, SLC17A5, TAS1R2, KIF24, LHX4, EIF2AK1, PRKDC, VWA5A, PRC1, OR5F1, TBX18, CENPC, GSPT2, NDE1, CPZ, BTAF1, MUC5B, CDH9, SLITRK3, LMOD2, PKD2L1, KALRN, PCSK5, CCDC62, ZNFX1, PEG3, CENPI, DNAJC1, GYS2, NPAS4, C17orf75, PHACTR3, ZNF234, CLCN2, MAP2K3, ADAMTSL1, ATP13A4, SLC17A8, SECISBP2, WSCD1, PPP4R3B, NOTCH3, LIMD1, YARS1, MYCBPAP, ZNF460, NUP93, MTOR, LENG1, SERPINH1, DNAJB5, SETD3, MTMR7, PAX1, DCST1, WDR35, RNF111, PDE10A, SPEF2, BMP7, PLSCR4, DRC7, TIMD4, BMPER, DSC2, SUGP2, CKAP2L, COL6A6, KLF3, OR10G2, FAM184A, FZR1, SLC34A2, NTRK3, EPN2, TEX47, NPC1L1, TRHDE, LSM14A, SAP30, NPRL3, TICAM1, RAPGEF5, SUPT20H, CELSR2, PRMT2IP, CATSPERD, CAMK1G, MTUS2, PPP1R3A, EPHB2, BKGD, MCHR2, AKT1, RPS24, MMP24, GBP2, ADAM29, IQSEC1, COL12A1, SLC7A4, XIRP2, DGKZ, BNC2, SACK1C, NCAM2, PITPNM1, MYO6, CAPN1, TEX15, ANKRD17, KIF2B, CHST6, ADGRG1, BAP1, PSG8, GPR15, SULF1, KMT2C, FRMD4A, MCTP2, HECTD4, KLHL1, G6PD, CNTNAP5, CASR, PNMA8B, PARPBP, PCDH1, MAOB, PTPRC, PIK3AP1, ZNF600, R3HDM2, PLXNA4, SP140, STAG2, DELE1, SLC41A1, KRT38, BLTP3B, SLITRK4, CCDC178, MTAP, AMHR2, BRPF3, WDR81, DNAH8, SDHA, SLC6A3, ZKSCAN4, SRPX, MYO5C, SSH1, DAGLB, PLAU, PCDHA1, PABPN1L, C2CD5, COL4A4, OR6C76, ATP2C2, ST3GAL3, PRKAG3, RPL4, TRAPPC9, HEYL, POM121, LGALS9, ELMOD1, NR4A3, PCDH11X, OTOF, DCAF12L1, CASD1, DIS3L, HAAO, TOR1AIP1, TELO2, PIWIL2, ZNF564, CEP112, LYPD6B, MNDA, RLF, QRFP, PIP5K1B, COL4A6, SLC22A9, BICD1, VWF, EOMES, CEP76, TRPA1, CCDC7, MECOM, USP34, GOLGA8F, EML6, CYLD, CCNA2, ITGA8, IQSEC3, ATRNL1, DDB1, CBL, ZNF236, LUM, COPB2, TLK2, NLRP12, XKR3, SPEN, ALDH5A1, TPO, VWA3A, MRPL38, ACAT1, OBSCN, CTCF, ZFYVE26, CAPN2, ATP8B2, CCDC73, NRK, ZNF169, MORC1, ASB4, MROH5, TRIM71, MSANTD2, TRPM2, ZBED4, ANK3, MXRA5, GK, CASP9, EGFR, MAGEC3, ZNRF3, ABCA4, COL21A1, COG1, GALNT14, PPL, CCNB2, NDUFA9, SLAIN1, NUGGC, ZNF211, DSG4, PTPN13, LCA5L, RERE, LRP1B, DET1, SLCO2A1, SLC4A1, LOXL2, NLRP1, OR5D13, IGSF9, SYT2, KIAA1217, KCNT1, ZNF202, CLCA1, NFATC2, ZBTB3, TECRL, MAP3K11, GRIN3A, CFAP69, OR4C15, PCDHGA1, C12orf71, CFH, JAK1, C2CD3, SNTG1, GTF3C1, PALB2, TRIP13, MLXIPL, CWF19L2, GAD1, EZH2, DHX34, FANCE, SLC9C2, WDFY3, SCN1A, PCDHGA8, ZNF778, APPBP2, FGF23, ABCB4, CSF1R, DHX30, PIEZO1, DGKA, ULK1, ROBO4, CYFIP1, TCEA3, RET, CNR1, MPHOSPH8, PLCD1, HTR2C, LTN1, IGF2BP1, FNDC4, SLC28A1, FSIP2, COL5A2, ZFP92, NTS, HTRA4, GCN1, TMPRSS15, SLC22A10, OR1M1, RAD21L1, WNK1, TNS3, PLXNA1, KRTAP27-1, MFF, NOX3, CRMP1, GUSB, GRB2, LINS1, ARMCX1, SZT2, OR51A4, SLC25A2, PER3, KDM3B, IDH1, ZBTB11, CARMIL1, LRRIQ3, PDZRN4, SLC45A1, VPS4A, ZMYND8, IL7R, MYT1L, ZNF224, TAAR5, AKAP17A, SNX5, ADAM19, ZMYM5, EP300, TUSC3, SLITRK6, TRIM55, ABCC1, AGTR1, CNOT3, FOXO4, SLC8A1, CNKSR1, BLTP1, DYNC1I1, SERPINF1, VILL, TICRR, AREL1, EPHA5, SHLD2, PER1, CD96, ADAMTS18, EXTL1, TET3, PLOD2, CDH2, FNIP2, SHOX2, HOXB3, CNTN5, OR4C46, COL15A1, CPS1, ZIC1, SAG, DNLZ, TONSL, MEPCE, SEMA6D, PRICKLE2, ZSWIM2, LRRC14, FHIP1A, AGBL5, SIDT2, PRKCE, ENDOU, SNCAIP, FOXK1, ZNF813, KCNA6, CLDN8, CFAP46, XRCC1, NLRP3, STARD13, ADRA1A, PPP1R15B, COL5A1, SCAF4, PCDHB1, SLC15A2, PITX1, PCDH8, DDX43, IFNGR2, CAND1, ZBTB4, GBP6, TBPL2, AHRR, CDH8, RAB11FIP2, ITPR2, TKTL2, NPY5R, RAD1, BACH2, CHRM1, MPRIP, CLCN1, EPHX2, PDGFB, ITCH, MBNL2, SLC22A7, EEF1A2, LRCH1, PCLO, PLIN3, MED25, FRMPD1, KIF23, CTNND2, RWDD2B, POPDC2, CSMD2, PCDH17, ATXN7L3, RTN1, SERPINC1, MBTPS1, NOS1, PDE3A, ARMH4, FHOD3, IGSF1, SPECC1, TOGARAM2, PRAMEF1, HS2ST1, FRS3, ADAMTS12, GPR37, IMPG2, DNAH11, SH2D7, PKD2, FILIP1, MS4A10, OR2M5, DAXX, GJA8, RBM25, GPATCH1, PLEC, DIPK1C, MYO3B, PRDM10, CACHD1, TRRAP, DUOX1, SPIDR, SLC25A25, RESF1, WIF1, SLC25A37, USHBP1, COL4A5, AEBP1, ZIM2, ACTRT1, ADAMTS3, TP53, ATG2B, LGR5, ILK, ZCWPW1, SPHKAP, MSH5, PKN2, NRDE2, KLHL36, USP4, OR9K2, ANKRD13C, PLXNB1, MYH9, OTP, HHATL, CDC50A, ZNF584, NSD1, SORT1, DOT1L, PPIL2, TFR2, ENOX1, TECPR2, TENM4, ARHGEF4, CCDC120, AFG3L2, BRCA1, RPTOR, OR8D4, PPRC1, SPEG, ARHGEF1, CARD10, CFHR5, SPMIP7, GUCY2D, LRP1, VAT1L, OR52K1, ATP8B4, PELP1, NFATC3, NEB, AGTPBP1, HAUS7, SSBP3, ARHGAP15, MME, IPO7, AKAP9, RAP1GAP2, RALGPS1, USH2A, CXorf38, PSD3, BDP1, ATP2A1, TRPM6, NHSL2, ANO5, BDKRB2, CEMIP2, SPTBN1, KMT2D, MUC5AC, ZGPAT, KLHL20, ARHGAP33, ADAM12, REC8, PPFIA2, DSG2, PLEKHA6, CD163L1, GPR149, RNF112, MNMIP1, GATAD2B, RIOX2, PDE6C, SRRT, CEP295, TRIM58, ATAD3B, TIAM1, RNLS, KCNF1, PREX1, MYOM3, RAD51AP1, TRAF6, LRRTM4, ABCC5, CRYBA4, PRPF8, NR2C2, CC2D1B, COL6A3, POP1, FCRLA, ENOX2, SNPH, KRT79, RAG2, RAB9A, DCAF8L1, ATP6V1B1, TSC2, CES2, TTC28, SYMPK, AMPD1, TMEM175, ELMOD3, ZBTB7A, ZNF85, CTBS, SPECC1L, MYO19, SKIC3, DCUN1D3, SH3TC2, PANK1, XRN1, VPS18, LAS1L, EEF2, LENG9, PDCD4, KCNA5, NNT, PRRT3, NAV1, BRINP1, GSS, ADAMTS9, ATP2B3, CYP4F8, SLIT3, DYNC1LI2, SMARCC1, CHD5, BSN, UFD1, VCAN, SLC5A5, MTCL2, CNOT4, COLEC11, HPR, ANKRD13B, ANKRD30A, UBE2O, KMT2B, TIMELESS, TTF1, ENPP3, C1orf146, RBM28, GPLD1, LBP, PTPRM, ITM2A, PARP14, SLC20A2, PLAA, TGM3, CHRNG, APC, POMGNT2, ZSCAN12, B3GNT4, INPP4A, RSPH10B2, A1CF, SMARCAD1, CAMSAP2, PLEKHG4, FN1, SLC6A13, PTEN, TNR, ABCA7, RB1, LRMDA, FBLN1, SARS2, UCP2, CACNB2, ADGRL4, PROS1, CAP1, TRIM62, AKR7A2, MMP9, SLC3A2, ZHX1, CHD6, USP43, HBE1, PRPSAP2, ESS2, ACVR2A, THSD7B, XKR5, ABCA8, IDO2, PLCG2, FAM81A, NRROS, EFCAB13, DNAH7, AJAP1, SERINC4, RHOT1, ATN1, ATP10B, KRI1, MUS81, PIK3CA, KIRREL3, PDE3B, TACC2, MARS2, GSDMA, KCNAB3, METTL21A, SMC2, LILRA4, ATP7B, CCBE1, CEP350, OIT3, CACNA1S, FAT3, FRAS1, PLVAP, OBSL1, NRAS, NEK11, ZNF786, GCNA, COL27A1, PXDN, INPPL1, SRRM1, GRK4, CADPS2, TANC1, ISYNA1, RYR1, ESPL1, MST1, PADI1, MYO5B, KMT2A, NIT2, TADA3, IREB2, MYO15A, ARSH, EDNRA, CAPN6, SCEL, GRIPAP1, EPHA8, MYO1C, CAPN12, SRCIN1, ZNF160, UBE3C, DDX53, SMO, CDCA2, RRP1, TNFRSF19, MAP3K1, RBM23, DMKN, FAR1, ARPP21, DCC, USP24, AOPEP, LAMB1, DMXL1, UTRN, ASB16, POF1B, CDH11, TAOK2, OR4K1, EVI5, PSMC4, GPR139, DISP3, PPP1R26, ZSWIM6, CASZ1, ADGRE5, ZNF267, JAM2, MDGA1, UNC5A, TRPM5, FNDC1, BTNL8, CLPTM1, SPMIP4, ENPP1, SUN2, FAM124B, GALNS, CCAR2, CACNA2D1, PARP6, EIF2AK4, MNS1, FRMPD4, PCDHA11, CTNND1, GPNMB, XIRP1, SACK1G, FH, KCNC2, ADAMTS4, ARHGEF3, DLGAP2, HYCC2, CHPF2, COL20A1, SH3TC1, NEXN, CD5, KIAA0825, ARHGEF25, NRXN2, C3, HLX, ADAD2, MYO18B, ITPRIP, TTN, ZNF133, SALL1, INHA, KRT75, CIITA, ROBO1, FMN2, NOBOX, EIF2AK3, DOCK8, AXL, PCDH9, NBR1, TSR2, BUB1, WWP2, PTH2R, ROCK2, CXCR1, RUNDC3B, ANO10, ARID4B, ASS1, PEAK1, ZBTB20, TAF1C, MPHOSPH10, ZNF438, RPL13A, PCDHB16, NYAP2, SLC68A1, KLK15, BOP1, IRX5, MON2, SCN11A, FLNB, IFT140, OR10J1, SORCS1, LRRC41, TBX21, PCDHA2, HRNR, ZBBX, TECR, CHST1, PRDM9, ANKS1B, NRF1, ST6GAL2, NUTM2F, DOCK3, OR51L1, DNAJC14, ZNF571, PRAMEF18, ELAVL3, PCDHA5, MFSD6, ZKSCAN1, SRSF11, PIK3C2B, NHS, PDGFD, DHX36, MOK, SLC5A7, ITGB3, SLC9A4, CXCR5, GRIK2, ZP1, GIMAP8, NPFFR2, SSRP1, ART1, ARID4A, KDM6A, UBR4, TRPC3, AAAS, TMEM50A, TBC1D24, CLMN, DHX38, APOB, AGL, TPCN2, ADAM2, P2RY8, SLC22A15, NEK9, SPATA31D1, CATSPERT, MARVELD3, ARHGEF10L, APLP2, NUP155, EGFLAM, SMG5, NLRP13, HCN3, PCIF1, ITPRID1, XYLT1, MAGI1, GPR12, MUC16, JUP, GRK7, CCZ1B, ADHFE1, LARP4B, CWC25, ARL13B, POM121L12, SDCCAG8, ECE2, CDH15, CHST12, GABRA4, TYW1B, GRXCR1, ADGRG4, NT5C1B, SLC30A3, GOT1L1, CPNE7, WASHC5, DNAH9, AUTS2, CXADR, GIMAP6, L3MBTL4, KIF4A, TCHH, S1PR1, ZNF559, SPAG17
Column: 12967_2021_2889_MOESM14_ESM.xlsx-Sheet1-Supplementary_Data_6_Metabolism-associated_somatic_single_nucleotide_variants_across_33_cancer_types
Caption: landscape of the 15 most frequently mutated genes on the pan-cancer scale (Additional file **14**)  Additional file 14: Data 6. Metabolism-associated somatic single nucleotide variants across 33 cancer types

Paper: PMC8142489 (part 5 of 6)
